Gene lists read by software from the paper's tables and supplementary files (Rummagene). Names were converted to human gene symbols, whatever the organism studied; row order is not kept.

Genes (1690): A4GALT, AACS, AADAT, AANAT, AASDH, AASDHPPT, AASS, ABAT, ABHD1, ABHD10, ABHD11, ABHD12, ABHD12B, ABHD13, ABHD14A, ABHD14B, ABHD2, ABHD3, ABHD4, ABHD5, ABHD6, ABHD8, ABO, ACAA1, ACAA2, ACACA, ACACB, ACAD10, ACAD11, ACAD8, ACAD9, ACADL, ACADM, ACADS, ACADSB, ACADVL, ACAT1, ACAT2, ACBD3, ACBD4, ACBD5, ACBD6, ACBD7, ACE2, ACER2, ACER3, ACHE, ACLY, ACMSD, ACO1, ACO2, ACOT1, ACOT11, ACOT12, ACOT13, ACOT2, ACOT4, ACOT6, ACOT7, ACOT8, ACOT9, ACOX1, ACOX2, ACOX3, ACOXL, ACSBG1, ACSBG2, ACSF2, ACSF3, ACSL1, ACSL3, ACSL4, ACSL5, ACSL6, ACSM1, ACSM3, ACSM5, ACSS1, ACSS2, ACSS3, ACY1, ACY3, ACYP1, ACYP2, ADA, ADAD2, ADCY1, ADCY10, ADCY2, ADCY3, ADCY4, ADCY5, ADCY6, ADCY7, ADCY8, ADCY9, ADH1B, ADH1C, ADH5, ADHFE1, ADI1, ADK, ADO, ADPGK, ADSL, AFMID, AGA, AGK, AGL, AGMAT, AGPAT1, AGPAT2, AGPAT3, AGPAT4, AGPAT5, AGPS, AHCY, AHCYL1, AHCYL2, AK1, AK2, AK3, AK4, AK5, AK7, AK8, AKR1A1, AKR1B1, AKR1B10, AKR1C1, AKR1C2, AKR1C3, AKR1E2, AKR7A2, AKR7A3, AKR7L, ALAD, ALAS1, ALAS2, ALDH16A1, ALDH18A1, ALDH1A1, ALDH1A2, ALDH1A3, ALDH1B1, ALDH1L1, ALDH1L2, ALDH2, ALDH3A1, ALDH3A2, ALDH3B1, ALDH4A1, ALDH5A1, ALDH6A1, ALDH7A1, ALDH8A1, ALDH9A1, ALDOA, ALDOB, ALDOC, ALG1, ALG10, ALG10B, ALG11, ALG12, ALG13, ALG14, ALG2, ALG3, ALG5, ALG6, ALG8, ALOX12, ALOX12B, ALOX15, ALOX15B, ALOX5, ALOX5AP, ALOXE3, AMACR, AMD1, AMDHD1, AMDHD2, AMPD2, AMPD3, AMT, AMY2A, AMY2B, AOAH, AOC1, AOC2, AOC3, AOX1, APEH, APRT, ARG1, ARG2, ARSA, ARSB, ARSD, ARSF, ARSG, ARSI, ARSJ, ARSK, AS3MT, ASAH1, ASAH2, ASAH2B, ASL, ASMT, ASMTL, ASNS, ASNSD1, ASPA, ASPG, ASPNAT, ASRGL1, ASS1, ATIC, ATP13A1, ATP13A2, ATP13A3, ATP13A4, ATP13A5, ATP6AP1, ATP6AP2, ATP6V0A1, ATP6V0A2, ATP6V0A4, ATP6V0B, ATP6V0C, ATP6V0D1, ATP6V0D2, ATP6V0E1, ATP6V0E2, ATP6V1A, ATP6V1B1, ATP6V1B2, ATP6V1C1, ATP6V1C2, ATP6V1D, ATP6V1E1, ATP6V1E2, ATP6V1F, ATP6V1G1, ATP6V1G2, ATP6V1H, AUH, B3GALNT1, B3GALNT2, B3GALT1, B3GALT2, B3GALT4, B3GALT5, B3GALT6, B3GAT1, B3GAT2, B3GAT3, B3GNT2, B3GNT4, B3GNT5, B3GNT7, B3GNT8, B3GNT9, B4GALNT1, B4GALNT3, B4GALNT4, B4GALT1, B4GALT2, B4GALT3, B4GALT4, B4GALT5, B4GALT6, B4GALT7, BAAT, BBOX1, BCAT1, BCAT2, BCHE, BCKDHA, BCKDHB, BCO2, BDH1, BDH2, BHMT, BHMT2, BLVRA, BLVRB, BPGM, BPHL, BPNT1, BST1, BTD, C1GALT1, CA1, CA10, CA11, CA12, CA13, CA14, CA2, CA3, CA4, CA5A, CA5B, CA7, CA8, CA9, CAD, CANT1, CAT, CBR1, CBR3, CBR4, CBS, CCDC102B, CDA, CDADC1, CDIPT, CDO1, CDS1, CDS2, CEL, CEPT1, CERK, CERKL, CERS1, CERS2, CERS3, CERS4, CERS5, CERS6, CES1, CES2, CES3, CES5A, CH25H, CHDH, CHI3L1, CHI3L2, CHID1, CHIT1, CHKA, CHPF, CHPF2, CHPT1, CHST1, CHST10, CHST11, CHST12, CHST13, CHST14, CHST15, CHST2, CHST3, CHST4, CHST5, CHST6, CHST7, CHST8, CHST9, CHSY1, CHSY3, CKB, CKM, CKMT1B, CKMT2, CLYBL, CMAS, CMBL, CMPK1, CNDP1, CNDP2, CNP, COASY, COLGALT1, COLGALT2, COMT, COMTD1, COQ10A, COQ10B, COQ2, COQ3, COQ4, COQ5, COQ6, COQ7, COQ9, COX10, COX11, COX15, COX16, COX17, COX18, COX19, COX4I1, COX4I2, COX5A, COX5B, COX6A1, COX6A2, COX6B1, COX6B2, COX6C, COX7A1, COX7A2, COX7A2L, COX7B, COX7C, COX8A, COXFA4, COXFA4L2, CP, CPOX, CPS1, CPT1A, CPT1B, CPT1C, CPT2, CRAT, CRLS1, CROT, CRYL1, CRYM, CRYZ, CRYZL1, CS, CSAD, CSGALNACT1, CSGALNACT2, CTBS, CTH, CTNS, CTPS1, CTPS2, CUBN, CYB561, CYB561A3, CYB5A, CYB5B, CYB5D1, CYB5D2, CYB5R1, CYB5R2, CYB5R3, CYB5R4, CYB5R5, CYBA, CYBB, CYBRD1, CYC1, CYCS, CYP11A1, CYP17A1, CYP19A1, CYP1A1, CYP1B1, CYP20A1, CYP21A2, CYP24A1, CYP26A1, CYP26B1, CYP26C1, CYP27A1, CYP27B1, CYP27C1, CYP2A6, CYP2A7, CYP2C8, CYP2D6, CYP2E1, CYP2J2, CYP2R1, CYP2S1, CYP2U1, CYP2W1, CYP39A1, CYP3A4, CYP3A43, CYP3A5, CYP46A1, CYP4A11, CYP4B1, CYP4F11, CYP4F12, CYP4F2, CYP4F22, CYP4F3, CYP4V2, CYP4X1, CYP51A1, CYP7A1, CYP7B1, CYP8B1, D2HGDH, DAD1, DAGLA, DAGLB, DAO, DBH, DBT, DCK, DCT, DCTD, DCXR, DDAH1, DDAH2, DDC, DDHD1, DDHD2, DDO, DDOST, DDT, DECR1, DECR2, DEGS1, DEGS2, DERA, DGAT1, DGAT2, DGKA, DGKB, DGKD, DGKE, DGKG, DGKH, DGKI, DGKK, DGKQ, DGKZ, DGUOK, DHCR24, DHCR7, DHDDS, DHDH, DHFR, DHODH, DHRS1, DHRS11, DHRS12, DHRS13, DHRS2, DHRS3, DHRS4, DHRS4L2, DHRS7, DHRS7B, DHRS9, DHRSX, DHTKD1, DIO1, DIO2, DIO3, DLAT, DLD, DMGDH, DOLK, DOLPP1, DPAGT1, DPEP1, DPEP2, DPEP3, DPM1, DPM2, DPM3, DPYD, DPYS, DPYSL2, DPYSL3, DPYSL4, DPYSL5, DSE, DSEL, DTYMK, DUOX1, DUOX2, DUT, EBP, EBPL, ECH1, ECHDC1, ECHDC2, ECHDC3, ECHS1, ECI1, ECI2, EDEM1, EDEM2, EDEM3, EHHADH, ELOVL1, ELOVL2, ELOVL3, ELOVL4, ELOVL5, ELOVL6, ELOVL7, ENGASE, ENO1, ENO2, ENO3, ENOPH1, ENOSF1, ENOX1, ENOX2, ENPP1, ENPP2, ENPP3, ENPP4, ENPP5, ENPP6, ENTPD1, ENTPD2, ENTPD3, ENTPD4, ENTPD5, ENTPD6, ENTPD7, ENTPD8, EPHX1, EPHX2, EPHX3, EPHX4, EPX, ESD, ETFA, ETFB, ETFDH, ETNK1, ETNK2, ETNPPL, EXT1, EXT2, EXTL1, EXTL2, EXTL3, FA2H, FAAH, FAAH2, FADS1, FADS2, FADS3, FAH, FAHD1, FAHD2A, FAHD2B, FAR1, FAR2, FASN, FBP1, FDFT1, FDPS, FDX1, FDXR, FECH, FH, FHIT, FIG4, FLAD1, FLVCR1, FLVCR2, FMO1, FMO2, FMO3, FMO4, FMO5, FN3K, FN3KRP, FOLH1, FOXRED1, FOXRED2, FPGS, FPGT, FRRS1, FTCD, FUCA1, FUCA2, FUT1, FUT2, FUT3, FUT4, FUT5, FUT7, FUT8, FUT9, FXN, G6PC2, G6PC3, G6PD, GAA, GAD1, GAD2, GAL3ST1, GAL3ST2, GAL3ST3, GAL3ST4, GALC, GALE, GALK1, GALK2, GALM, GALNS, GALNT1, GALNT10, GALNT11, GALNT12, GALNT13, GALNT14, GALNT15, GALNT16, GALNT18, GALNT2, GALNT3, GALNT4, GALNT5, GALNT6, GALNT7, GALNT8, GALNT9, GALNTL5, GALNTL6, GAMT, GANAB, GANC, GAPDH, GART, GATM, GBA1, GBA2, GBE1, GBGT1, GCAT, GCDH, GCH1, GCK, GCLC, GCLM, GCNT1, GCNT2, GCNT4, GCSH, GDA, GDE1, GDPD1, GDPD2, GDPD3, GDPD5, GFOD1, GFOD2, GFPT1, GFPT2, GGH, GGPS1, GGT1, GGT5, GGT7, GK, GK5, GLA, GLB1, GLB1L, GLB1L2, GLB1L3, GLCE, GLDC, GLO1, GLOD4, GLRX, GLRX2, GLRX3, GLRX5, GLS, GLS2, GLT1D1, GLT8D1, GLT8D2, GLTP, GLUD1, GLUD2, GLUL, GLYATL1, GLYATL2, GLYCTK, GMDS, GMPPA, GMPPB, GMPR, GMPR2, GMPS, GNE, GNMT, GNPAT, GNPDA1, GNPDA2, GNPNAT1, GNPTAB, GNPTG, GNS, GOT1, GOT2, GPAM, GPD1, GPD1L, GPD2, GPHN, GPI, GPLD1, GPT, GPT2, GPX1, GPX2, GPX3, GPX4, GPX7, GPX8, GRHPR, GSR, GSS, GSTA4, GSTCD, GSTK1, GSTM1, GSTM2, GSTM3, GSTM4, GSTM5, GSTO1, GSTO2, GSTP1, GSTT1, GSTT2, GSTZ1, GUCY1A2, GUCY2D, GUK1, GUSB, GXYLT1, GXYLT2, GYG1, GYG2, GYS1, GYS2, H6PD, HAAO, HACL1, HACL2, HADH, HADHA, HADHB, HAGH, HAGHL, HAL, HAO2, HAS1, HAS2, HAS3, HCCS, HDC, HEXA, HEXB, HGD, HGSNAT, HIBADH, HIBCH, HK1, HK2, HK3, HKDC1, HLCS, HMBS, HMGCL, HMGCLL1, HMGCR, HMGCS1, HMOX1, HMOX2, HNMT, HPD, HPDL, HPGD, HPGDS, HPRT1, HPSE, HPSE2, HS2ST1, HS3ST1, HS3ST2, HS3ST3A1, HS3ST3B1, HS3ST4, HS3ST5, HS6ST1, HS6ST2, HS6ST3, HSD11B1, HSD11B1L, HSD11B2, HSD17B1, HSD17B10, HSD17B11, HSD17B12, HSD17B13, HSD17B14, HSD17B3, HSD17B4, HSD17B6, HSD17B7, HSD17B8, HSD3B7, HSDL1, HSDL2, HVCN1, HYAL1, HYAL2, HYAL3, HYI, IAH1, ID1, IDH1, IDH2, IDH3A, IDH3B, IDH3G, IDI1, IDNK, IDO1, IDUA, IMPA1, IMPA2, IMPDH1, IMPDH2, INMT, INPP1, INPP4A, INPP4B, INPP5A, INPP5B, INPP5D, INPP5E, INPP5F, INPP5J, INPP5K, INPPL1, IP6K1, IP6K2, IP6K3, IPMK, IPPK, ISCA1, ISCA2, ISYNA1, ITPA, ITPK1, ITPKA, ITPKB, ITPKC, IVD, KDM1A, KDM1B, KDSR, KHK, KL, KLB, KMO, KYNU, L2HGDH, LBR, LCAT, LCLAT1, LCT, LCTL, LDHA, LDHAL6A, LDHAL6B, LDHB, LDHD, LIAS, LIPA, LIPC, LIPE, LIPG, LIPH, LIPJ, LIPT1, LNPEP, LPCAT1, LPCAT2, LPCAT3, LPCAT4, LPGAT1, LPIN1, LPIN2, LPIN3, LPL, LPO, LRAT, LSS, LTA4H, LTC4S, LYG1, LYPLA1, LYPLA2, LYPLAL1, LYZ, MAN1A1, MAN1A2, MAN1B1, MAN1C1, MAN2A1, MAN2A2, MAN2B1, MAN2B2, MAN2C1, MANBA, MANBAL, MANEA, MANEAL, MAOA, MAOB, MAPDA, MAT1A, MAT2A, MAT2B, MBOAT1, MBOAT2, MBOAT4, MBOAT7, MCAT, MCCC1, MCCC2, MCEE, MDH1, MDH1B, MDH2, ME1, ME2, ME3, MECR, MFNG, MFSD1, MFSD11, MFSD2A, MFSD8, MGAM, MGAT1, MGAT2, MGAT3, MGAT4A, MGAT4B, MGAT4C, MGAT5, MGAT5B, MGLL, MGST1, MGST2, MGST3, MICAL1, MICAL2, MICAL3, MINPP1, MLYCD, MMAB, MMACHC, MMADHC, MME, MMEL1, MOCOS, MOCS1, MOCS2, MOCS3, MOGS, MPI, MPO, MPST, MSMO1, MSRA, MSRB1, MSRB2, MSRB3, MT-ATP6, MT-CO3, MT-CYB, MT-ND1, MT-ND2, MT-ND3, MT-ND4, MT-ND4L, MT-ND5, MT-ND6, MTAP, MTHFD1, MTHFD1L, MTHFD2, MTHFD2L, MTHFR, MTHFS, MTHFSD, MTR, MTRR, MTTP, MVD, MVK, NAA20, NAA30, NAA35, NAA40, NAA50, NAAA, NAALAD2, NAALADL1, NAALADL2, NADK, NADSYN1, NAGA, NAGK, NAGLU, NAGPA, NAGS, NANP, NANS, NAPEPLD, NAT1, NAT10, NAT14, NAT2, NAT8, NAT9, NCEH1, NDOR1, NDST1, NDST2, NDST3, NDST4, NDUFA1, NDUFA10, NDUFA11, NDUFA12, NDUFA13, NDUFA2, NDUFA3, NDUFA5, NDUFA6, NDUFA8, NDUFA9, NDUFAB1, NDUFAF1, NDUFAF2, NDUFB1, NDUFB10, NDUFB11, NDUFB2, NDUFB3, NDUFB4, NDUFB5, NDUFB6, NDUFB7, NDUFB9, NDUFC1, NDUFC2, NDUFS1, NDUFS2, NDUFS3, NDUFS4, NDUFS5, NDUFS6, NDUFS7, NDUFS8, NDUFV1, NDUFV2, NDUFV3, NEU1, NEU3, NEU4, NFS1, NIT1, NIT2, NME1, NME2, NME3, NME4, NME5, NME6, NME7, NMNAT1, NMNAT2, NMNAT3, NMRAL1, NMRK1, NNMT, NNT, NOS1, NOS2, NOS3, NOX1, NOX4, NOX5, NPL, NPR1, NPR2, NPR3, NQO1, NQO2, NSDHL, NT5C, NT5C1A, NT5C2, NT5C3A, NT5C3B, NT5DC1, NT5DC2, NT5DC3, NT5DC4, NT5E, NT5M, NUDT1, NUDT10, NUDT11, NUDT12, NUDT13, NUDT14, NUDT15, NUDT16, NUDT16L1, NUDT17, NUDT18, NUDT19, NUDT2, NUDT21, NUDT22, NUDT3, NUDT4, NUDT5, NUDT6, NUDT7, NUDT8, NUDT9, OAS1, OAS2, OAS3, OASL, OAT, ODC1, OGDH, OGDHL, OGFOD1, OGFOD2, OLAH, OTC, OXA1L, OXCT1, OXCT2, OXSM, PAH, PAICS, PAM, PANK1, PANK2, PANK3, PANK4, PAOX, PAPSS1, PAPSS2, PC, PCBD1, PCBD2, PCCA, PCCB, PCK1, PCK2, PCYOX1, PCYOX1L, PCYT1A, PCYT1B, PCYT2, PDE10A, PDE11A, PDE12, PDE1A, PDE1B, PDE1C, PDE2A, PDE3A, PDE3B, PDE4A, PDE4B, PDE4C, PDE4D, PDE5A, PDE6A, PDE6B, PDE6C, PDE6D, PDE6G, PDE6H, PDE7A, PDE7B, PDE8A, PDE8B, PDE9A, PDHA1, PDHB, PDHX, PDK1, PDK2, PDK3, PDK4, PDSS1, PDSS2, PDXK, PDXP, PECR, PEMT, PFAS, PFKFB1, PFKFB2, PFKFB3, PFKFB4, PFKL, PFKM, PFKP, PGAM1, PGAM2, PGAM5, PGAP1, PGD, PGK1, PGLS, PGM1, PGM2, PGM2L1, PGM3, PGM5, PGS1, PHGDH, PHOSPHO1, PHOSPHO2, PHYH, PHYHD1, PHYKPL, PI4K2B, PI4KA, PI4KB, PIGA, PIGB, PIGC, PIGF, PIGG, PIGH, PIGK, PIGL, PIGM, PIGN, PIGO, PIGP, PIGQ, PIGS, PIGT, PIGU, PIGV, PIGW, PIGX, PIGZ, PIK3C2A, PIK3C2B, PIK3C2G, PIK3C3, PIK3CA, PIK3CB, PIK3CD, PIK3CG, PIK3R1, PIK3R3, PIK3R4, PIK3R5, PIK3R6, PIKFYVE, PIP4K2A, PIP4K2B, PIP4K2C, PIP5K1A, PIP5K1B, PIP5K1C, PIP5KL1, PIPOX, PISD, PKLR, PKM, PLA1A, PLA2G12A, PLA2G15, PLA2G1B, PLA2G2A, PLA2G2C, PLA2G2D, PLA2G4A, PLA2G4B, PLA2G4C, PLA2G5, PLA2G6, PLA2G7, PLB1, PLCB1, PLCB2, PLCB3, PLCB4, PLCD1, PLCD3, PLCD4, PLCE1, PLCG1, PLCG2, PLCH1, PLCH2, PLCL1, PLCL2, PLCXD1, PLCXD2, PLCXD3, PLD1, PLD2, PLD3, PLD4, PLD5, PLD6, PMM1, PMM2, PMVK, PNMT, PNP, PNPLA1, PNPLA2, PNPLA3, PNPLA4, PNPLA5, PNPLA6, PNPLA7, PNPLA8, PNPO, POFUT1, POFUT2, POFUT3, POFUT4, POMGNT1, POMT1, POMT2, PON1, PON2, PON3, POR, PPA1, PPA2, PPAT, PPCDC, PPCS, PPIP5K1, PPIP5K2, PPOX, PRDX1, PRDX2, PRDX3, PRDX4, PRDX5, PRDX6, PRODH, PRPS1, PRPS2, PRPSAP1, PRPSAP2, PSPH, PTDSS1, PTDSS2, PTEN, PTER, PTGDS, PTGES, PTGES2, PTGES3, PTGIS, PTGR1, PTGR2, PTGR3, PTGS1, PTGS2, PTS, PYCR1, PYCR2, PYGB, PYGL, PYGM, PYROXD1, QDPR, QPRT, QTGAL, QTMAN, RBKS, RDH10, RDH11, RDH12, RDH13, RDH14, RDH16, RDH5, RENBP, RETSAT, RFK, RPE, RPE65, RPIA, RRM1, RRM2, RRM2B, SARDH, SAT1, SAT2, SATL1, SC5D, SCCPDH, SCD, SCD5, SCLY, SCP2, SDHA, SDHB, SDHC, SDR16C5, SDR39U1, SDR9C7, SDS, SDSL, SEPHS1, SEPHS2, SGMS1, SGMS2, SGPL1, SGPP1, SGPP2, SGSH, SHMT1, SHMT2, SIAE, SLC25A51, SLC25A53, SLC33A2, SLC38A12, SLC51A, SLC51B, SLC61A1, SLC67A2, SLC75A1, SLC9D1, SMOX, SMPD1, SMPD2, SMPD3, SMPD4, SMPDL3A, SMPDL3B, SMS, SOAT1, SOD1, SOD2, SOD3, SORD, SPHK1, SPHK2, SPR, SPTLC1, SPTLC2, SPTLC3, SQLE, SRD5A1, SRD5A2, SRD5A3, SRM, SRR, SRXN1, ST3GAL1, ST3GAL2, ST3GAL3, ST3GAL4, ST3GAL5, ST3GAL6, ST6GAL1, ST6GAL2, ST6GALNAC1, ST6GALNAC2, ST6GALNAC3, ST6GALNAC4, ST6GALNAC5, ST6GALNAC6, ST8SIA1, ST8SIA2, ST8SIA3, ST8SIA4, ST8SIA5, ST8SIA6, STRA6, STS, SUCLA2, SUCLG1, SUCLG2, SULF1, SULF2, SULT1A1, SULT1A2, SULT1A3, SULT1A4, SULT1B1, SULT1C2, SULT1C4, SULT2B1, SULT4A1, SUOX, SYNJ1, SYNJ2, TALDO1, TAP1, TAT, TBXAS1, TCIRG1, TDO2, TECR, TGDS, TH, THEM4, THNSL1, THNSL2, THTPA, TK1, TK2, TKT, TKTL1, TKTL2, TM7SF2, TMLHE, TPCN1, TPCN2, TPH1, TPH2, TPI1, TPK1, TPMT, TPO, TREH, TST, TXNRD1, TXNRD2, TXNRD3, TYMP, TYMS, TYRP1, UAP1, UAP1L1, UCK1, UCK2, UCKL1, UCP2, UCP3, UEVLD, UGCG, UGDH, UGGT1, UGGT2, UGP2, UGT3A2, UGT8, UMPS, UPB1, UPP1, UPP2, UPRT, UQCR10, UQCRB, UQCRC1, UQCRC2, UQCRFS1, UQCRH, UQCRQ, UROC1, UROD, UROS, UST, UXS1, VKORC1, VKORC1L1, WWOX, XYLB, XYLT1, XYLT2
Column: Table1.xlsx-Sheet1-Table_S1_Metabolic_enzyme_genes
Caption: Click here for additional data file

Paper: PMC9204196
